Paper: PMC4487811 (part 2 of 4)
Source: Rummagene, which extracts columns of genes from supplementary tables. Genes are given as human symbols even where the study used another organism, and not in the table's order.

Column: mmc2.xlsx-siMM_enriched_geneLists-Unnamed_43
Caption: overlapping but distinct Gene Ontology (GO) terms and KEGG pathways (Figures S4D and S4F; **Table S2**)  Table S2. Occupancy Patterns Correlated with Genes that Are Up- or Downregulated
Genes (339): AAK1, ABRACL, ACAA1, ACCS, ACP3, ACRBP, ADAM12, ADAM9, ADAP1, ADRB1, AFDN, AGAP3, AKAP13, AMPD3, ANKRD22, ANKRD44, ANP32B, AP3M2, APBB1IP, APLP2, ARHGAP21, ARHGAP22, ARHGAP25, ARHGEF2, ARHGEF3, ARRB1, ASXL2, ATG4C, ATP6V0D1, ATP6V1E2, ATP8B2, BCAT1, BCL6, BCR, BICD1, BIN1, BMS1, BPTF, BSPRY, BTF3, BUB3, C1QTNF4, CA8, CABLES1, CACNA1C, CAPZB, CBLB, CD38, CD44, CD53, CDK5RAP3, CDKN3, CEACAM21, CENPA, CEP135, CEP192, CEP295, CEP76, CLINT1, CMTM3, CNOT10, CORO1C, CPNE3, CRACD, CRYGS, CSTPP1, CTDP1, CTH, DCTD, DCUN1D4, DDX24, DDX27, DENND1C, DENND3, DGKZ, DLG5, DOCK6, DPH5, DPY19L3, EBF4, ECHDC1, EED, EFCAB11, EGFL7, EIPR1, ELAPOR2, ELF4, ELK3, ENSA, ENTPD4, EPB41, ESCO1, EXTL2, FAM110A, FAM13A, FAM227B, FAM53B, FBRSL1, FCGR2A, FHIP2A, FHIT, FKBP5, FLI1, FNDC3B, FOXN3, FOXP2, FOXP4, GAB2, GALNT2, GALNTL6, GEMIN7, GGTA1, GMDS, GNPTAB, GRK2, GRK5, GTF2IRD1, HERC1, HIGD2A, HINT1, HIPK3, HIVEP3, HK2, HLF, HTRA3, IER5, IFI27L1, IFITM3, IL10RA, INO80C, INPP5D, IRF2BPL, ITGA9, KAT6A, KDM2A, KIF21A, KIF3C, KLHL6, LASP1NB, LIMD2, LOC391322, LPAR5, LPCAT1, LPIN1, LPO, LPP, LPXN, LRCH1, LRRC37A3, LYRM4, MAD1L1, MAML3, MAP3K1, MAP3K8, MAPK14, MAPRE2, MCTP1, MCUB, MED10, MED26, MEF2A, MGMT, MICAL2, MKNK1, MPPE1, MRPS23, MS4A4A, MTERF3, MTSS1, MYLIP, NAIF1, NBAS, NCOR2, NDUFV2, NEGR1, NFKBIE, NME7, NOTCH1, NOTCH2, NRDC, NUDT1, OPHN1, OTOP2, OTULIN, P2RX7, PACSIN2, PAK1, PARG, PARP1, PARP11, PCBP1, PCK2, PCSK6, PDE1A, PDE4B, PDE4DIP, PDE9A, PEAK1, PHC2, PHF8, PIGU, PIK3AP1, PIK3C2B, PIP5K1B, PLAC8, PLAUR, PLB1, PLCG1, PLCH1, PLEKHG3, PNRC1, PODXL, PPHLN1, PPP2R5A, PPP3R1, PPP6R1, PPP6R2, PRAG1, PRKCH, PRTFDC1, PSMF1, PSMG2, PTDSS1, PTEN, PTPN7, PTPRE, PYGB, RAB31, RAB37, RAB6B, RALGAPA2, RASA3, RASL11B, RASSF5, RB1CC1, RBM28, RBMX2, RCAN1, RFT1, RGCC, RGS9, RHOC, RNF144A, RNF157, RNF213, RNF214, RNF220, RNF32, ROCK1, RPL22L1, RPP40, RPS19BP1, RPTOR, SCAF11, SCLT1, SCMH1, SCUBE1, SDCCAG8, SEC11A, SELL, SEMA4D, SENP6, SENP7, SHPRH, SIK2, SLC1A4, SLC25A25, SLC35D4, SLC35E1, SLC38A10, SLC52A3, SLC7A6, SLK, SMG5, SPACA9, SPPL3, SRSF8, SSR1, ST14, ST6GAL1, STEAP3, STX3, SVIL, SYK, TADA1, TARS1, TBC1D1, TBC1D9B, TBXAS1, TCF7L2, TEPSIN, TFDP1, TGFBR2, TKT, TM7SF3, TMCC1, TMED10, TMEM156, TMEM165, TMEM273, TMEM39B, TMTC4, TNFRSF21, TOB1, TOP1, TOX, TP53I11, TPM4, TRAPPC9, TRIM3, TSPAN14, TTC7A, TTF2, TXNRD1, UFL1, ULK4, UQCC1, UQCC2, USP6NL, VAPA, VEZF1, VPS26A, WASF2, WASHC2C, WBP2, WIPF1, XXYLT1, ZBTB8A, ZDHHC14, ZEB1, ZFAT, ZFC3H1, ZNF397, ZNF407, ZNF512, ZNF516, ZNF652, ZNRF1, ZSCAN30

Column: mmc2.xlsx-siMM_enriched_geneLists-Unnamed_46
Caption: overlapping but distinct Gene Ontology (GO) terms and KEGG pathways (Figures S4D and S4F; **Table S2**)  Table S2. Occupancy Patterns Correlated with Genes that Are Up- or Downregulated
Genes (167): ABCF3, ANKRD28, AP3S2, ARF4, ARHGDIA, ARL4A, ARPC5L, ATG3, BCOR, BCR, BID, BORCS5, BRMS1L, CACNA1C, CD53, CD96, CELF1, CEP170, CHLSN, CLEC11A, CNKSR3, CREBZF, CRMP1, CSNK1D, CTDSPL, CTSC, CYBA, DCLRE1A, DENND10, DENND5A, DEPDC1B, DGCR6, DHX36, DNAJC9, DPP8, DUSP12, EHMT1, EIF4A2, EMB, EPC1, ERCC6L2, ERO1B, EVL, EXD2, FAM107B, FAM227B, FBXO22, FGFBP3, FLNA, FSTL3, FTO, FZD6, GADD45B, GALNTL6, GBA1, GLG1, GLRX3, GPX1, GYPC, H2BC12, H4C9, HDAC9, HMGA2, IDE, INPP4A, INPP4B, INSIG1, ITM2B, ITPRIP, KCNQ5, LGMN, LPXN, LRRC59, MAD1L1, MBNL1, MED23, MMS22L, MRPL58, MYL12A, NDUFA12, NEMF, NFKBIZ, NHLRC2, NME7, NUFIP1, PAPSS2, PARL, PDE4D, PDLIM1, PHACTR1, PIKFYVE, POLI, POMZP3, PRKAB1, PRKCH, PSMC1, RAB27B, RAB6B, RBM28, RGS10, RGS9, RHOQ, RPS8, RPUSD3, SCN1B, SDCCAG8, SEC14L1, SEC31B, SEMA4D, SEPSECS, SFMBT1, SGMS1, SGSM3, SKA3, SLAIN2, SLC25A30, SLC33A2, SLC35A5, SMARCC1, SMARCD2, SNAPC5, SNRPD1, SNTB1, SNX16, SORL1, SPAG9, SRBD1, SRSF10, SSH1, ST18, ST6GAL1, STK38L, SUPT16H, SYT15, TBC1D14, TBX1, TBXAS1, TEC, TGFBRAP1, TMEM18, TMEM273, TMEM94, TNFRSF10A, TNFRSF10D, TRAPPC9, TRIOBP, UBAC1, UBE2D3, UBE2E2, UBE2J2, UBXN7, USP13, VAPA, VPS28, VPS45, WDR5B, WNK1, ZC3H6, ZC3HAV1, ZCCHC9, ZFAND2A, ZFP91, ZMYM1, ZNF24, ZNF397, ZNF436, ZSCAN23

Column: mmc2.xlsx-GOTerm_010011-Unnamed_4
Caption: overlapping but distinct Gene Ontology (GO) terms and KEGG pathways (Figures S4D and S4F; **Table S2**)  Table S2. Occupancy Patterns Correlated with Genes that Are Up- or Downregulated
Genes (6): ANGPT1, CDK6, EXOC4, KIF2C, MYC, RUNX1

Column: mmc3.xlsx-siRE_enriched_geneLists-siRE_occupancy_pattern_gene_lists_after_RUNX1_ETO_knock_down
Caption: with upregulated genes in RUNX1/ETO-depleted Kasumi-1 and patient cells (Figures 6A–6C, S6A, and S6B; **Table S3**)  Table S3. Occupancy Patterns Correlated with Up- or Downregulated Genes after RUNX1/ETO Knockdown
Genes (1034): ABCA2, ABHD2, ABHD3, ABR, ABTB2, ACADSB, ACOT11, ACP3, ACSF3, ACSL1, ACTG1, ACVR1B, ADA, ADAM12, ADAM8, ADCY7, ADGRE2, ADGRG5, ADORA3, ADRA2A, AEBP2, AFAP1, AFF1, AFG1L, AFMID, AGTRAP, AK2, AKIRIN2, AKNA, AKR1A1, ALAS1, ALDH2, ALKBH3, ALOX5, ALS2, AMN1, AMPD3, ANAPC7, ANKDD1A, ANKH, ANKRD13D, ANKRD33B, ANKRD44, ANKS1A, ANXA11, AP1S2, AP3M2, AP4E1, AP4S1, AP5B1, APBB1IP, APBB2, ARAP1, ARHGAP22, ARHGAP25, ARHGAP30, ARHGAP4, ARHGEF10, ARHGEF18, ARHGEF2, ARHGEF3, ARHGEF7, ARID3B, ARMC7, ARPP19, ARRB1, ARRDC2, ARSG, ASAP1, ASXL2, ATAD1, ATE1, ATG13, ATG16L2, ATP10D, ATP13A2, ATP2A2, ATP2B4, ATP5PD, ATP9B, ATPSCKMT, AVIL, AZIN1, BAALC, BABAM2, BANK1, BANP, BCL2, BCL2L1, BCL2L11, BCL3, BCR, BHLHE40, BICD1, BMS1, BPI, BRI3BP, BTBD19, BTF3, BTG2, BTG3, BTRC, C1QTNF4, CABLES1, CACNA1C, CALHM6, CALM2, CALR, CAMK2G, CAMTA1, CAPG, CAPZB, CASP8, CASS4, CBFA2T3, CCDC71, CCDC97, CCM2, CCND3, CCNL1, CD200, CD244, CD300A, CD34, CD38, CD47, CD58, CD69, CD79A, CD82, CDC42EP3, CDH3, CDK5RAP3, CDK6, CDR2L, CDT1, CEACAM4, CEBPE, CELF2, CEP41, CEP68, CERK, CERS6, CFLAR, CHCHD6, CHD8, CHST11, CHST12, CHSY1, CHURC1-FNTB, CIDEB, CIITA, CITED2, CKAP2L, CLEC4D, CLEC4E, CLEC5A, CLIP2, CLN8, CLTC, CMIP, CNKSR3, COL14A1, COMMD8, COPB1, COX4I1, CP, CPD, CPNE1, CPNE2, CPT1A, CPXM1, CRACD, CRACR2A, CREB3L1, CSF1R, CSRNP1, CTBP2, CTDP1, CTDSPL, CTIF, CTNNB1, CTNNBIP1, CTNND1, CTPS1, CTSD, CTSG, CUEDC1, CUL2, CUX1, CUX2, CXCL2, CXXC5, CYB561, CYBB, CYP2E1, CYRIB, CYTH4, CYTL1, DAAM1, DAD1, DAGLA, DAGLB, DAP, DARS1, DCAF12, DCPS, DCTN4, DDIT4, DEDD, DENND10, DENND3, DEPDC1B, DEPTOR, DGKG, DGKZ, DHRS12, DHRS7, DHTKD1, DHX15, DISC1, DLK1, DMWD, DNAH14, DNAJA2, DNAJB6, DNAJC5B, DNAJC9, DNM2, DOK2, DPH3, DPYSL2, DRAM1, DRC7, DSTN, DUS2, DUSP1, DUSP10, DUSP22, DUSP3, DUSP5, DUSP6, DYM, DYNC1I2, DYRK1A, EAPP, EBLN2, ECE1, EDEM1, EEPD1, EFHD2, EFNB2, EIF4A2, ELF2, ELF4, ELK3, ELL, ELMO1, EMILIN1, EMILIN2, ENO1, ENTPD7, EPC2, ERC1, ERG, ERLIN2, ESCO1, ESYT2, ETHE1, ETV6, EVL, EXOC6, EYA3, F11R, FAM117A, FAM53B, FAM76B, FAM78A, FBXL4, FCGR1A, FCGR2A, FCGRT, FCHSD2, FGFR1, FGGY, FGR, FHIP2A, FHIT, FKBP9, FLI1, FMNL1, FMNL2, FMNL3, FNBP1, FNDC3B, FNTB, FOS, FOSL2, FOXK2, FOXN3, FOXP1, FPGT-TNNI3K, FTH1, FTSJ3, FURIN, FUT7, FXN, GALNT2, GALNT3, GALNT6, GARRE1, GAS7, GBE1, GCNT1, GET1, GFI1, GFOD1, GGTA1, GHRL, GINS3, GLIPR2, GLRB, GLUL, GMFG, GNA12, GNA15, GNAI1, GNAI2, GNAQ, GNB5, GNG2, GOLPH3, GPR135, GPR141, GPRC5C, GRAMD4, GRB2, GRK2, GRK5, GRK6, GTF2IRD2B, H2BC18, H3-3A, HCST, HDGF, HELZ, HENMT1, HERC1, HES1, HEXA, HHEX, HIP1, HIPK2, HIVEP1, HIVEP3, HK1, HK2, HM13, HMGN1, HNRNPF, HNRNPM, HPCAL1, HPS3, HPSE, HRH2, HS3ST1, HSH2D, HVCN1, ICOSLG, ID2, IDE, IER5, IFNAR2, IFNGR1, IGF1R, IGFBP7, IKBKE, IKZF1, IL10RA, IL16, IL17RA, IL17RE, IL1RAP, IL6R, IMPA2, INPP4A, INPP5A, INPP5B, INPP5D, INPP5F, INTS1, INTS8, IPCEF1, IQGAP2, IQSEC1, IRAK2, IRF2BP2, IRF8, IRS2, ISY1-RAB43, ITFG1, ITGA4, ITGB2, ITGB4, ITPK1, ITPKB, ITPR1, ITPR2, JARID2, JCAD, JDP2, JMJD6, KAT6B, KAT8, KCNAB2, KCNG2, KCNIP1, KCNQ5, KCTD12, KCTD6, KDR, KIF26B, KIF3C, KLC1, KLF2, KLF6, KLF7, KLF9, KLHDC4, KLHL23, KLHL6, KLLN, KRI1, LAIR1, LAMTOR1, LAPTM5, LASP1, LAT2, LAX1, LBR, LCMT1, LCP1, LCP2, LEPROTL1, LGALSL, LGSN, LHX6, LIMS1, LMAN2, LMBR1, LMNA, LMO2, LMTK2, LNX1, LPAR1, LRRC8D, LRTOMT, LSM3, LSM4, LTB4R, LUZP1, LYN, LYRM4, LYST, MACC1, MACF1, MACROH2A1, MAFG, MALSU1, MAN2A2, MANBAL, MAP1LC3B2, MAP1S, MAP3K1, MAP3K3, MAP3K5, MAP3K8, MAPKAPK3, MAVS, MAX, MBNL2, MBOAT1, MBP, MCU, MDM4, ME1, ME3, MED12L, MEF2A, MEF2C, MEGF6, MEGF9, MEMO1, MEX3B, MGAT1, MGAT4A, MGLL, MGMT, MICAL2, MIS18BP1, MKLN1, MLF2, MLLT10, MLXIP, MMP28, MOB2, MOB3A, MPPE1, MRC2, MRPL15, MRPL36, MRPL53, MRPS15, MRPS18A, MRPS33, MRPS9, MRTFA, MS4A3, MSI2, MSL2, MSN, MTDH, MTHFD1L, MTSS1, MX2, MXD3, MXI1, MYB, MYH9, MYL12A, MYLIP, MYO18A, MYO18B, MYO1F, MYO1G, MYO7A, MYO9B, NAA38, NABP1, NANS, NAPG, NCF1, NCF2, NCF4, NCK2, NCOR2, NDRG1, NDUFA12, NECTIN2, NEDD4, NEDD9, NEGR1, NEIL1, NEK1, NEK11, NEK4, NEK6, NFAM1, NFATC3, NFE2, NFE2L1, NFE2L2, NFKBID, NFRKB, NFXL1, NHERF1, NHSL2, NIBAN2, NIF3L1, NLN, NLRC5, NLRP3, NME7, NMT1, NMUR1, NOM1, NOTCH1, NOTCH2, NR1D1, NT5C2, NTNG2, NUDT5, NUMB, NUP210, NUP85, NUP98, OAF, OGDH, OLIG1, OSM, OXER1, PAFAH2, PAG1, PAK1, PALD1, PARD3, PARL, PARP8, PARVG, PCM1, PCMTD1, PCNT, PCSK6, PCTP, PCYT1A, PDCD10, PDCL, PDE4D, PDE8A, PDE8B, PDGFC, PDP2, PFKFB3, PGS1, PHACTR1, PHF19, PHF20, PHF20L1, PHF8, PHLPP1, PI4KA, PIGP, PIGU, PIGV, PIK3AP1, PIK3C2B, PIK3CG, PIK3R1, PIM1, PIP4K2A, PITPNC1, PITPNM2, PKIB, PLAC8, PLCB1, PLCG2, PLCH1, PLD1, PLEC, PLEK, PLEKHB2, PLEKHG3, PLEKHO1, PLPP3, PLXNC1, PLXND1, PNP, PNRC1, POLA2, POLE, POLR1A, POLR2E, POMGNT2, PPARD, PPCDC, PPIF, PPIL3, PPM1B, PPM1F, PPM1L, PPM1M, PPP1R27, PPP1R9B, PPP2R5C, PPP3CA, PPP6R3, PRAG1, PRAM1, PRDM10, PRDM5, PREX1, PRIMPOL, PRKACB, PRKCA, PRKCD, PRKD2, PRMT7, PRR5L, PRRC2B, PRSS12, PSCA, PSMB7, PSTPIP1, PTCH1, PTEN, PTGS2, PTK2, PTK2B, PTPN1, PTPN14, PTPN6, PTPN7, PTPRC, PTPRE, PTPRG, PXN, PYGL, RAB10, RAB1A, RAB27A, RAB27B, RAB31, RAB33B, RAB37, RAB43, RAB7A, RAD23A, RAD51B, RALGAPA2, RALGDS, RALGPS1, RAP1A, RAP1GDS1, RAP2B, RAPGEF1, RARA, RASL11B, RASSF2, RASSF4, RASSF5, RBM38, RBMS2, RBPJ, RCBTB2, RCSD1, RELCH, RESF1, RET, RFT1, RGCC, RGL4, RHBDF2, RHOG, RHOH, RHOU, RIN3, RNASE2, RNASE3, RNF130, RNF144A, RNF149, RNF166, RNF168, RNF19B, RNF24, RNF38, RNLS, RPF2, RPL22L1, RPL39L, RPN1, RPS14, RPS6KA1, RPS6KA2, RPS6KL1, RPS9, RPTOR, RPUSD3, RRAGD, RRP12, RSBN1L, RSRC1, RSU1, RUMY1, RUMY2, RUNX1, RUNX2, RUNX3, RXRA, RXYLT1, S100B, SAMSN1, SAXO6, SCAMP2, SCFD2, SCPEP1, SCUBE1, SDCCAG8, SDE2, SEC14L1, SEC31B, SERINC5, SERPINA1, SETD2, SFMBT2, SFXN5, SGMS1, SH2B3, SH3BP2, SH3BP5, SH3BP5L, SH3PXD2A, SH3RF1, SH3RF3, SHISAL2A, SIGLEC5, SIGLEC6, SIK3, SIPA1, SIPA1L2, SIPA1L3, SIRPB2, SIRT7, SKI, SLA, SLBP, SLC12A7, SLC16A14, SLC17A9, SLC18A2, SLC20A1, SLC22A16, SLC25A19, SLC25A24, SLC25A28, SLC2A3, SLC31A2, SLC35B1, SLC38A10, SLC38A12, SLC39A11, SLC39A13, SLC43A3, SLC45A4, SLC51A, SLC66A1, SLC6A6, SLC7A1, SLC9A1, SLCO2A1, SLCO5A1, SMAD2, SMAD3, SMAD6, SMOX, SMPD3, SMURF2, SNAI1, SNRPD1, SNX30, SOCS3, SORL1, SP100, SP3, SPATC1, SPEF2, SPI1, SPIN1, SPINK2, SPN, SPRY1, SPTBN1, SRD5A3, SRGN, SRSF5, SRXN1, SSBP3, SSH2, SSX2IP, ST14, ST18, ST3GAL1, ST3GAL4, ST6GAL1, ST6GALNAC3, ST8SIA4, STAT3, STING1, STK10, STK24, STK32B, STN1, STT3B, STXBP5, SUFU, SUN1, SUPT16H, SURF6, SVIL, SYCE2, SYNJ2, SYT15, SYTL1, SYTL2, TACC1, TADA3, TAGAP, TAOK3, TAPBPL, TARP, TBC1D14, TBC1D16, TBC1D22B, TBC1D2B, TBC1D7, TBCD, TBKBP1, TBXAS1, TEC, TESC, TFAP2E, TFDP2, TFEB, TGFBR1, TGFBR2, TGIF1, THEMIS2, THOC1, TIGD5, TK2, TM6SF1, TM7SF3, TM9SF2, TMBIM4, TMED10, TMEM131, TMEM53, TMEM94, TMTC2, TNFRSF10A, TNFRSF10D, TNFRSF1A, TNFRSF1B, TNFSF10, TNFSF8, TNRC18, TOB1, TP53BP2, TP53I11, TPM3, TPM4, TPST2, TRABD, TRAF1, TRAF3IP3, TRAPPC9, TREM1, TREML2, TRIB1, TRIM14, TRIM8, TRIO, TRIOBP, TRIP4, TRMT11, TRPM2, TRPS1, TSKU, TSNAX, TSPAN14, TSPAN32, TTC7A, TUBGCP2, TWSG1, TXNRD1, TXNRD2, TYROBP, TYW1, UBA7, UBASH3B, UBE2E1, UBE2S, UBE2V1, UBR4, UBTD1, UBXN11, UCK2, UGCG, UHRF1, UNK, USP15, USP20, USP3, USP34, USP35, USP36, USP4, USP6NL, UST, VAPA, VASP, VAV1, VDAC3, VMP1, VPS13D, VPS18, VPS53, VPS8, WAPL, WASF1, WBP1L, WDR1, WDR26, WDR70, WDR74, WRNIP1, WSB1, WT1, XBP1, XRCC1, XXYLT1, XYLT1, YEATS2, YWHAG, ZBTB16, ZC3H3, ZCCHC14, ZCCHC24, ZDHHC14, ZFAND2A, ZFAT, ZFHX3, ZFP36L1, ZFP36L2, ZFP64, ZFYVE28, ZMAT3, ZMIZ1, ZNF267, ZNF280D, ZNF33A, ZNF438, ZNF445, ZNF516, ZNF695, ZNF706, ZNF710, ZNF792, ZNRF1, ZNRF2, ZNRF3, ZSWIM4, ZSWIM6, ZYX

Column: mmc3.xlsx-siRE_enriched_geneLists-Unnamed_3
Genes (713): AATF, ABCC5, ABHD2, ACP3, ACSL1, ACTG1, ADAM12, ADD3, ADK, ADRB1, ADRB2, AGTPBP1, AGTRAP, AKAP13, AKAP7, AKIRIN2, AKNA, ANK2, ANKH, ANKRD12, ANKRD22, ANKRD28, ANKRD33B, ANPEP, ANXA2, ANXA6, AOAH, APLP2, APTX, ARAP1, ARAP2, ARFGEF1, ARHGAP1, ARHGAP10, ARHGAP12, ARHGAP18, ARHGAP19, ARHGAP24, ARHGAP25, ARHGAP26, ARHGDIA, ARHGEF12, ARHGEF6, ARID1B, ARSG, ASAP1, ASB13, ATE1, ATG16L2, ATM, ATP2C1, ATP6V1C1, ATP8B4, ATXN7, BAG3, BATF3, BBS12, BBX, BCAS3, BCAT1, BCL2, BCL6, BHLHE40, BLM, BLTP3B, BMPR1A, BRIP1, BRPF3, BSPRY, CA2, CACUL1, CALCOCO2, CAMK2G, CAMKK2, CAP1, CASK, CASP2, CAT, CBFA2T3, CCAR2, CCDC47, CCDC59, CCPG1, CD34, CD38, CD44, CD48, CD55, CD69, CDC123, CDC14A, CDC42EP3, CDK11A, CDK11B, CDK19, CDK5RAP2, CDK6, CDV3, CELF2, CEP128, CEP250, CEP295, CFDP1, CHCHD3, CHCHD6, CHD2, CHST11, CHUK, CISD1, CLASP1, CLCN2, CLDN10, CLEC5A, CLEC7A, CLTC, CMIP, CNEP1R1, CNIH3, CNKSR3, CNNM2, CNOT6, COL23A1, COMMD1, COMMD8, COTL1, CP, CROCC, CRPPA, CRTC3, CRYBG3, CSGALNACT2, CTR9, CUX2, CXCL8, CYBB, CYRIB, CYTH1, CYTIP, DACH1, DAPK2, DAZAP2, DBF4, DBP, DCBLD1, DDX42, DEGS1, DENND10, DENND3, DENND5A, DGCR2, DGKG, DHRS9, DHTKD1, DIP2A, DISC1, DLEU7, DNAH14, DNAJC12, DOCK4, DOCK8, DOK2, DOK3, DOK6, DPY19L3, DRAM1, DTNB, DUSP10, DYNC1LI2, EAPP, EDEM1, EDIL3, EED, EEF1E1, EIF4ENIF1, EIPR1, ELF2, ELK3, ELMO1, ELP3, EMB, EMILIN2, ENSA, EPB41, EPB41L5, EPCAM, EPN2, ERLIN1, ERV3-1, ESYT1, ETV6, EXOC6, EXOSC4, EXT1, F3, FAF1, FAM107B, FAM13A, FAR1, FAR2, FBXO25, FBXO38, FBXO48, FCGR1A, FCGR2A, FCHSD2, FDX1, FGD3, FGD4, FGGY, FHIT, FIG4, FLVCR2, FNDC3B, FOXK1, FOXK2, FOXN2, FOXO3, FOXP1, FOXP2, FYCO1, GAB2, GALNTL6, GBE1, GCNT1, GFOD1, GINS3, GINS4, GLRX, GNAI1, GNAQ, GOLIM4, GOLM1, GPCPD1, GPR141, GPR160, GPR65, GPR88, GPT2, GRAP, GRK5, GRSF1, GSR, GTF2H2C_2, GUCY1A1, H2AC12, H2BC12, H3-3A, HDAC9, HELQ, HEXB, HGF, HIP1, HIPK2, HK2, HMGA2, HMGCS1, HOOK3, HRH2, ICA1, IDE, IFNGR1, IGF2R, IKBIP, IKZF1, IL10RB, IL18RAP, INPP4A, INPP4B, INPP5A, INPP5F, INSIG1, IPCEF1, IQGAP1, ITGA4, ITGB2, ITPR1, ITPRIP, JMJD1C, KCNJ15, KCNK5, KCNQ5, KDM4B, KDM4C, KDR, KHDRBS2, KIAA0232, KIAA2013, KIF13B, KLF6, KLHL22, KLHL31, KLHL8, KPNA2, KPNB1, LAIR1, LARS2, LASP1NB, LBR, LEF1, LGALS3BP, LHPP, LILRA2, LIN7A, LIPN, LMO2, LPAR1, LPIN2, LPP, LRCH1, LRRC20, LRRC37A3, LRRC8C, LRRC8D, LY75, LY75-CD302, LY86, LYN, LYRM1, LYRM7, LYSMD1, LYSMD2, LYST, MACC1, MACROD2, MAGEF1, MAML3, MAP3K20, MAP3K8, MAPK14, MARK2, MBNL1, MBP, MCTP2, MCU, MED12L, MEGF9, MEMO1, METTL25, METTL9, MFN2, MGAT5, MICU1, MINPP1, MKI67, MKNK1, MLLT10, MNAT1, MRPL11, MRPL24, MRPS18C, MRPS27, MRPS6, MRPS9, MSRA, MTF2, MTSS1, MVK, MXI1, MYB, MYLIP, MYNN, MYO7A, MYOM1, NABP1, NAGK, NAIP, NAMPT, NBN, NCF2, NDFIP2, NDUFB9, NDUFV2, NEDD9, NEGR1, NEK7, NGLY1, NIBAN1, NIN, NME1, NME1-NME2, NMT2, NOA1, NOL11, NOTCH2, NR3C1, NRG4, NRP1, NSMCE2, NSUN3, NUDCD1, NUDT13, NUDT16, NUMB, NUP43, NXPE3, OPA1, OSBPL8, OSTF1, OTUD7B, OTULINL, OXR1, P2RY2, PAG1, PAK1, PALLD, PANK1, PARD3, PARP11, PARP16, PBK, PCNX2, PCSK6, PCYT1A, PDE4B, PDE4DIP, PER3, PGD, PGM2, PHF11, PHF20L1, PHKB, PICALM, PIGC, PIK3AP1, PIK3CG, PIP4K2A, PIWIL4, PKIB, PLA2G4A, PLCB1, PLEK, PLEKHG3, PLPP1, PLXDC2, PMAIP1, PMFBP1, PNO1, PNRC1, POLDIP3, POLG, POLR2H, POLR2J3, POMZP3, PPM1D, PPM1L, PRDX6, PRG2, PRKCA, PRKCH, PRPSAP1, PSAP, PSD3, PSMA1, PSMA6, PSMB7, PSMC4, PSME4, PTGER2, PTGER4, PTK2B, PTPN14, PTPN2, PTPN22, PTPN6, PTPRC, PTPRE, PTPRG, PTRH2, PTTG1IP, PXK, PYGL, QKI, QTGAL, QTMAN, QTRT2, RAB11FIP1, RAB12, RAB18, RAB21, RAB24, RAB27A, RAB27B, RAB29, RAB31, RAB37, RAB3C, RAB44, RAB4A, RAF1, RALBP1, RALGAPA2, RALGDS, RANBP9, RASA2, RASSF5, RBBP5, RBKS, RBL2, RBM34, RBPJ, RCSD1, REEP3, REL, RERE, RESF1, RET, RFFL, RFX8, RGS18, RGS2, RGS20, RHBDD2, RHOH, RNASE3, RNF122, RNF125, RNF157, RNF170, RNF213, RNF220, RNF34, ROCK1, RPL38, RPS13, RRAGC, RREB1, RRP12, RUMY1, RUMY2, RUNX1, SAMD8, SAMHD1, SCAMP3, SCLT1, SCMH1, SCNM1, SDE2, SECISBP2L, SELPLG, SEMA4D, SERPINB8, SESN3, SFMBT2, SFXN2, SGK1, SGMS1, SGSM3, SH3BP5, SH3BP5L, SH3PXD2A, SH3RF1, SIGLEC9, SIRPB1, SIRT4, SLA, SLC16A9, SLC17A5, SLC18A2, SLC1A3, SLC1A4, SLC25A10, SLC25A40, SLC27A3, SLC36A1, SLC38A1, SLC38A2, SLC39A8, SLC45A4, SLC51A, SLC9A1, SLCO5A1, SMAD2, SMAD3, SMAGP, SMPDL3B, SNAPC5, SNCA, SNRK, SNTB1, SNX20, SNX25, SNX27, SOCS6, SORL1, SORT1, SP3, SP4, SPINT2, SPRY1, SRD5A3, SRGN, SRSF7, SSBP3, SSH2, ST14, ST3GAL2, ST3GAL3, ST6GAL1, ST7, ST8SIA4, STAT5B, STC2, STIM1, STK10, STK17B, STK38, STK38L, STK39, STRAP, STX3, STX6, SUB1, SUCNR1, SUFU, SUMF1, SUSD6, SVOPL, SWAP70, SYK, SYPL1, SYTL3, TACC1, TAGAP, TANK, TAOK3, TATDN3, TBC1D1, TBC1D16, TBC1D4, TBCD, TCF7L2, TENT5A, TET2, TEX2, TFPI, TGIF1, THADA, TIMP2, TLE4, TLK1, TLR2, TMC6, TMEM170B, TMEM192, TMEM230, TMEM39B, TMEM63A, TMEM71, TMEM92, TNFAIP8, TNFAIP8L2-SCNM1, TNFRSF21, TNFSF8, TOX, TRAK1, TRIM24, TRIM36, TRIM71, TRIT1, TRPS1, TUBB6, TUBGCP3, TYW1, TYW1B, UBAC2, UBASH3B, UBE2E1, UBE2E2, UBE2J1, UCK2, USP25, USP3, USP32, USP48, UST, VAV3, VCL, VIM, VMP1, VPS13D, VRK3, VWA8, WARS1, WASF2, WASHC4, WDR37, WDSUB1, WIF1, XPO7, XRCC5, XXYLT1, XYLT1, YES1, YPEL2, ZC3H10, ZDHHC14, ZDHHC3, ZFHX3, ZFP36L1, ZMAT5, ZMIZ1, ZNF217, ZNF280D, ZNF318, ZNF354A, ZNF397, ZNF407, ZNF497, ZNF695, ZNG1B, ZNRF2, ZSCAN20, ZSCAN5A

Column: mmc3.xlsx-siRE_enriched_geneLists-Unnamed_5
Genes (357): ABCA7, ABCC4, ABHD12B, ABHD16B, ABHD4, ABLIM1, ACACA, ACOT11, ACY3, ADAMTS15, ADGRE2, ADGRG5, ADK, ADRB2, AFMID, ALOX5, ALS2CL, AMIGO1, ANAPC13, ANK2, ANKRD11, ANKS1A, ANXA6, AOAH, AP2A2, ARHGAP1, ARHGAP22, ARHGAP25, ARID5A, ARK2C, ARRDC1, ARSG, ATP9B, B4GALT6, BAHCC1, BBC3, BHLHE40, BSDC1, C1RL, CABIN1, CABLES1, CACNA2D4, CALM1, CAMTA1, CBFA2T3, CCDC121, CCDC57, CCL5, CCND1, CCND2, CCNL1, CCNY, CD33, CD3E, CD44, CDC14A, CEACAM4, CELF2, CEP135, CEP63, CMIP, CNN2, COL23A1, CRACD, CREB3L2, CRYGS, CSK, CTNNBL1, CUX1, CXCL8, CXCR3, CYP2E1, CYTH4, DBN1, DCLRE1C, DDIT4, DEDD2, DEF6, DENND3, DFFB, DGKG, DHTKD1, DNAJA2, DNAJB12, DNAJC5B, DRC7, DRC8, DUSP2, DUSP4, DUSP6, ECHDC1, EIF4H, EMID1, ERBIN, ERC1, EXOC1, EXOSC4, FERMT3, FGR, FOSL2, FOXP4, FPGT-TNNI3K, GALNT7, GMEB2, GNG2, GPHN, GPN1, GPT2, GRAMD4, GRK5, GRK6, GSN, GSS, H6PD, HCK, HECTD1, HIPK2, HIVEP3, HK2, HOPX, HPCAL1, HS6ST1, HVCN1, ICA1, ICAM1, ICAM3, ICAM4, ID2, IER2, IER5, IL10RA, IL6R, IQSEC1, IRF5, ITGA6, ITGAM, ITPKB, ITPRIP, KDM4B, KIF21B, KIF26B, KIT, KLHL6, KRTCAP2, KSR1, LAMC3, LCP1, LCTL, LGALS12, LHPP, LIMD1, LIMD2, LINGO3, LMO2, LMTK2, LPP, LRCH4, LRFN4, LRP5, LRRC8B, LTA4H, LUC7L2, LYL1, MAD1L1, MAGEF1, MAN2C1, MAP2K2, MAP2K5, MAP3K5, MAP7D1, MAPK14, MARCKSL1, MBP, MCTP2, ME3, MED15, MEF2D, MERTK, MFNG, MICAL1, MLC1, MOB2, MSL2, MYL12B, MYO1F, MYO9B, NAPB, NBEAL2, NBN, NCOR2, NDUFB9, NEK2, NEK6, NEK8, NFKB2, NINJ2, NKG7, NLRP3, NOTCH2, NPHP4, NRXN2, NSFL1C, ORAI1, OXNAD1, PAG1, PARD3, PARG, PC, PDCL3, PDLIM2, PDXK, PHB1, PIK3CD, PILRA, PIP4K2A, PLAUR, PLCB1, PLCG2, PLEKHA2, PLXNC1, PMVK, PNPLA2, POLI, PPCDC, PPM1F, PRDM11, PREX1, PRKAG1, PRMT2, PRR5L, PRSS12, PSD4, PSMA6, PTEN, PTGS1, PTK2B, PTPN4, PTTG1IP, RAB11FIP4, RAB12, RAB37, RAB6B, RAC2, RAD52, RANBP9, RAP1GAP2, RASAL3, RASGRF1, RASGRP2, RASSF1, RASSF2, RASSF5, RBM38, RELT, RGCC, RGS10, RGS12, RGS14, RGS19, RGS3, RGS9, RHOF, RILPL1, RILPL2, RIN3, RIPOR1, RNF144A, RNF213, RNF220, RPS14, RUNX1, RXRA, SASH3, SCAI, SEC14L1, SEMA4A, SETX, SFMBT2, SGTA, SH3BP1, SH3KBP1, SH3TC1, SH3TC2, SIK1, SIRPA, SKAP2, SLA2, SLC16A6, SLC2A1, SLC31A2, SLC39A11, SLC45A3, SLC6A9, SMAD3, SMG6, SMURF2, SP2, SP3, SPC24, SPNS2, SPNS3, SSBP3, SSH2, ST3GAL1, STARD3NL, STAT1, STK10, STK38L, STOM, STX6, STYK1, SUN2, SVIP, SYNJ2, TATDN1, TFAM, TFRC, THEMIS2, THUMPD3, TIMP2, TKT, TMEM33, TMSB10, TNFSF8, TNK2, TOB1, TOR1AIP1, TPD52L2, TRAPPC9, TRIM71, TRIO, TRNP1, TSEN54, TSPAN14, TUBA1C, TUBA8, TUBB6, TXN2, UBXN11, ULK4, UNC13D, VCL, VEGFA, XPNPEP1, XPO4, XXYLT1, ZBTB8A, ZDHHC18, ZFP36L2, ZMIZ1, ZMYND10, ZNF22, ZNF408, ZNF487, ZNF696, ZNF862, ZSCAN30

Column: mmc3.xlsx-siRE_enriched_geneLists-Unnamed_7
Genes (113): AADAT, ADAM11, ADGRD1, AGTRAP, ANKRD11, ARAP2, ARHGAP24, ARRDC2, BCKDHA, BSG, CAMTA1, CCND3, CISH, COXFA4, CTSC, CYTH1, D2HGDH, DENND3, ECT2, EEFSEC, EIF5, ELF4, ELOVL5, EMP1, ERC1, ERG, FAH, FAM78A, FKBP4, FLI1, FSTL3, GALNT2, GAS7, GTF2IRD1, GYPC, HES1, HIF1AN, INSIG1, JADE2, KBTBD4, KCNN4, KCNQ5, KIF5B, KIZ, KLF3, LDLRAD3, LGMN, LPXN, MAPKAPK2, MCMBP, MDP1, MIER1, MRPL58, NDUFS3, NDUFV1, NEDD8-MDP1, NFX1, NFYC, NHERF1, NOC4L, NRP1, NTSR1, NUCB2, NUP133, OLFM4, PCSK6, PDLIM1, PICALM, PNRC2, POLE3, POLG2, PRDM8, PRKCQ, PRRC2B, RALB, RASA3, RFESD, RNF139, RNGTT, RPL37A, SH3RF3, SIAE, SLC22A4, SLC25A38, SLC2A3, SLC45A4, SLC67A1, SLX9, SMAD3, SPTBN1, SSH1, ST3GAL1, STK24, TAF4B, TES, TESC, TGIF1, TIPARP, TNFRSF10A, TNFRSF1B, TRIM14, TRPM6, TSPAN15, TTYH3, UBE2E1, UBE4B, UGT3A2, WIPI1, XYLT1, ZFP91, ZNF107, ZNF518B, ZNF644

Column: mmc3.xlsx-siRE_enriched_geneLists-Unnamed_9
Genes (227): ABCC1, ABCD3, ABTB2, ACAD9, ACTN4, ADAM12, ADCY7, ADK, ADRM1, ALOX5, ANK2, ANKRD12, ANKRD33B, ANP32A, ARAP1, ARHGAP22, ARHGEF18, ASCC3, ASNS, ATP11A, AZIN1, BCL6, BPHL, BRMS1L, C1GALT1, CACNA1C, CASTOR1, CCDC57, CCND3, CCPG1, CD244, CEACAM6, CEBPA, CELF2, CEP170, CEP63, CERS4, CFLAR, CHCHD1, CHIC2, CHKA, CHST11, CHST12, CLIP2, CLN6, CMTM7, CNTLN, COL9A2, COMMD10, COMT, CORO6, CRACD, CREB3L2, CYBA, DACH1, DCLRE1A, DENND2D, DLD, DLG5, DMAP1, DNAJB6, DR1, DSTYK, EIF4A2, ELF4, ELOA, EPHA1, ESYT1, EVL, FHIT, FOSL2, FOXD1, FOXO3, FPGS, FRAT1, FYB1, GAS2L1, GFI1, GGNBP2, GNG7, GNPTAB, GOSR2, GRK5, GTF2A2, HES1, HIVEP3, HMGA2, HYLS1, IFI6, IFITM2, IGF2BP3, IKZF1, IL1B, IQSEC1, IRF2BPL, ITGB1, ITGB1BP1, JMJD6, KAT6B, KCNIP1, KCNK5, KCTD15, LAIR1, LAIR2, LAX1, LCTL, LIMS1, LNPEP, LPIN1, LRRC34, LSM3, LSP1, LTC4S, LY6E, LYG2, MAD2L1BP, MAP3K8, MAST4, MBP, MC1R, MED23, METTL23, MGAT1, MGAT4B, MIA, MICAL2, MICALL2, MKI67, MRPS23, NAB1, NCF4, NDUFA12, NHLRC2, NOTCH2, NT5DC3, NUDT1, NUP210, ORC3, OSBPL8, P2RX1, PANX1, PAPSS2, PARVG, PCNX1, PCSK6, PHC2, PIEZO1, PIK3CA, PIKFYVE, PITPNM2, PLCG2, PLEKHF1, PLXND1, PPFIA1, PPP1R37, PPP1R9B, PPP6R3, PRKAG1, PRKCB, PRMT3, PRSS57, PTPN7, PTPRJ, PXN, RAB44, RAB4B, RAD51B, RASA3, RBM33, RBM5, RERE, RETN, RFFL, RFX2, RNF130, RNF44, RPL39L, RRM2B, RXRA, SCARB2, SDCCAG8, SELPLG, SERINC5, SETD7, SFT2D1, SH3BP1, SH3RF3, SHISA5, SLC16A5, SLC22A16, SLC35D4, SLC9D1, SMAD6, SMG6, SPNS3, SRSF5, ST3GAL5, ST6GALNAC3, STK17B, STOML1, STT3B, SWI5, SYNGR1, TBC1D20, TBL2, TEX264, TGFBR2, TMEM135, TNFRSF14, TNRC6B, TOB1, TOP2B, TRDMT1, TRIB1, TSNARE1, TTC38, UBAC2, UNC13D, UNCX, VWA8, XXYLT1, XYLT1, ZC3H12A, ZFR, ZNF57, ZNF627, ZSWIM4

Column: mmc3.xlsx-siRE_enriched_geneLists-Unnamed_11
Genes (350): ABLIM1, ABTB1, ABTB2, ACAP2, ACOT11, ACSF2, ACTN1, ADA2, ADAMTSL4, AFDN, AFF3, AHDC1, AIFM2, AOAH, APOBEC3C, ARHGAP21, ARHGAP22, ARHGEF2, ARK2C, ARSG, ASB8, ASTN2, ATAD1, ATP9B, ATRAID, BANK1, BATF, BBIP1, BCR, BHLHE40, BIN2, BMS1, BRF1, C3, CABLES1, CACNA2D4, CAMSAP1, CARD11, CARD9, CBX2, CBX8, CCDC12, CCDC57, CCDC88B, CCNJL, CCNY, CD300C, CD44, CD72, CDC42BPB, CDC42EP3, CDK5RAP3, CEACAM21, CEBPG, CEP192, CEP85L, CERS2, CFLAR, CHD9, CHST11, CMTM7, COL23A1, COPS7A, CORO1A, CRACD, CRELD2, CSF3R, CTBP1, CTDSP2, CTIF, CUL1, CUX2, CYB561, CYBRD1, CYTH4, DAAM1, DAGLA, DBN1, DCP1A, DCPS, DDX27, DEDD2, DENND1B, DENND3, DENND4B, DGKZ, DGUOK, DHX34, DLG5, DLK1, DLST, DNAJB12, DNAJB6, DNMT3A, DOK3, DOK4, DTX2, DUSP1, DUSP6, DYM, EFNB1, EGFL7, ELK3, ELMO1, ERCC1, F12, FAM53B, FAM78A, FBXW9, FERMT3, FIGNL1, FKBP1A, FLI1, FLNA, FLVCR2, FNTA, FOSL2, FUT7, GAS6, GAS7, GGA1, GGTA1, GNAI3, GNG2, GPR132, GPRC5C, GRAMD4, GSDMD, GSK3B, GSTO1, H3-3B, HCK, HDAC7, HK1, HNRNPUL1, HOPX, ICOSLG, IFNAR2, IKBKE, IL1B, INO80C, INSIG1, IRAK2, ITGA2B, ITGA9, JCAD, JUP, KCNK5, KDM2B, KIAA0930, KIF17, KLHL21, LAIR1, LARP1B, LATS2, LCOR, LFNG, LGMN, LIMD1, LIN9, LPO, LRP8, LSM14B, LYL1, LYRM4, MAP3K8, MAPK9, MAPRE2, MCM8, MEF2A, MFAP4, MFNG, MFSD2A, MGMT, MIDN, MIGA2, MLEC, MOB3A, MPPE1, MRPL38, MRTFA, MSI2, MSN, MXD3, MYH9, MYO9B, MYOM2, NAIF1, NCKIPSD, NCLN, NCOR2, NFATC2, NFKBIE, NINJ1, NOTCH1, NOTUM, NPC1, NPLOC4, NR1D1, NSF, OAZ2, OPRL1, P4HB, PACS2, PALD1, PAPOLG, PARP1, PARP11, PARVB, PARVG, PDCD10, PEX2, PFKFB4, PGF, PHLPP1, PIK3CD, PIP5K1B, PLA2G15, PLCB1, PLCG1, PLCG2, PLEKHG2, PLEKHO2, PLXND1, POLE, POLR2J, PPAN, PPAN-P2RY11, PPARD, PPP1CA, PPP1R12C, PPP1R35, PRDM1, PRDM11, PRKAG2, PSAP, PSEN1, PSMF1, PSTPIP1, PTCH2, PTP4A2, PTP4A3, PTPN7, PTPRE, PXK, QRFP, QTGAL, RAB7A, RAC2, RARA, RASA3, RASGRP4, RASSF2, RBBP8, RCAN1, RFX1, RFX8, RGS12, RGS19, RIN3, RINL, RIPOR1, RNF19B, RNF213, RNF220, RNF32, RNF4, ROCK1, RPS6KA2, RPTOR, RREB1, SAP30BP, SCUBE1, SEC62, SEH1L, SEMA7A, SERPINI1, SETDB2, SF3A3, SFXN3, SH3BP2, SH3RF3, SH3TC1, SHANK3, SHOC2, SKI, SLC15A4, SLC25A1, SLC29A3, SLC38A1, SLC38A12, SLC39A13, SLC43A1, SMAD7, SND1, SORL1, SPPL3, SRGAP2, SSBP4, STAMBPL1, STK40, SYF2, TBC1D10C, TBC1D14, TBC1D2B, TCF7L2, TCIRG1, TENT4A, TERF2, TET3, THAP1, TIPARP, TMEM123, TMEM39B, TNRC6B, TOB1, TOM1, TPST2, TRAF1, TRAPPC9, TRIO, TRMT6, TSNARE1, TSPAN9, TTC7A, UHRF2, UPK3BL1, USP36, USP4, USP6NL, VAMP8, VASH1, VAV3, VEZF1, WASF2, WASHC2C, XXYLT1, YAE1, YIF1B, ZC3H18, ZC3H4, ZDHHC14, ZDHHC24, ZEB1, ZMAT3, ZNF354A, ZNF652, ZNF787, ZNRF1, ZSWIM6
